Paper: PMC9356880
Gene lists read by software from the paper's tables and supplementary files (Rummagene). Names were converted to human gene symbols, whatever the organism studied; row order is not kept.

Column: BMRI2022-7848771.pdf-8-CDKN2A
Genes (22): ORC6, MAD2L1, PKMYT1, CCNA2, MCM4, CDC45, CDC20, CCNB2, TTK, BUB1B, CDC6, ORC1, CDC25C, MCM2, CCNE1, PLK1, CHEK1, ESPL1, BUB1, CCNB1, PTTG1, CDK1
